Paper: PMC11264513
Gene lists read by software from the paper's tables and supplementary files (Rummagene). Names were converted to human gene symbols, whatever the organism studied; row order is not kept.

Column: 12872_2024_Article_4032.nxml-Table_2-Gene_symbol
Genes (30): ACTA2, APOE, BDNF, CAV1, CCL2, CD70, CD83, COL6A3, CXCL11, DPP4, ENO2, GZMB, IL15, IL32, IL6, ITGA1, ITGB3, ITGB5, ITGB8, JUN, LAMA4, LAMC2, MYL9, PTK2, SNCA, TNC, TNFRSF9, TNFSF9, VCAM1, VEGFC
